Paper: PMC11701602
Source: Rummagene, which extracts columns of genes from supplementary tables. Genes are given as human symbols even where the study used another organism, and not in the table's order.

Column: gkae848_supplemental_file.pdf-0-Gene_name
Genes (26): APCS, APOB, APOH, BLMH, CALR, CDH13, CLU, CSTA, DSG1, DSP, FBLN7, GPR180, H2AC14, H4C1, IGFBP2, JUP, LBP, LUM, PAPPA2, S100A8, S100A9, SERPINB12, SERPINB3, SERPINB4, TGM3, THY1
